Paper: PMC2680296
Gene lists read by software from the paper's tables and supplementary files (Rummagene). Names were converted to human gene symbols, whatever the organism studied; row order is not kept.

Column: v1.xml-Table_1-CES_Gene
Genes (5): CES1, CES2, CES3, CES4A, CES5A

Column: v1.xml-Table_4-CES_Gene_Common_Ancestor3
Genes (5): CA1, CA2, CA3, CA6, CA7
